Paper: PMC5035048
Source: Rummagene, which extracts columns of genes from supplementary tables. Genes are given as human symbols even where the study used another organism, and not in the table's order.

Column: pone.0163561.s002.xlsx-Sheet1-Gene_Symbol
Caption: volcano plots, we found that 88 probes were downregulated by less than 1/3 fold (**S2 Dataset**)  88 genes significantly downregulated MMD-iPSCs.(XLSX)  Click here for additional data file
Genes (56): ADAM12, ADAM28, ADGRB3, AP1S3, BMX, C21orf58, CAPN6, CCND2, CD226, CEL, CLIC3, CNPY4, CPT1A, CYP2E1, DSEL, DST, EFCAB13, EPG5, EVC2, EVI5, FBN2, FGF9, GAS6, GP9, HEATR1, HSPG2, ITGB3, ITGB8, KLHL8, LCOR, LRP1, MAPT, NAPEPLD, NFAT5, NTRK2, OPRM1, PEX6, PGAM2, PPP1R9A, PRELP, PSMG4, PTPN3, RARRES1, RENBP, SACK1G, TBL1XR1, TCAIM, TNNC2, TNRC18, TP53INP1, TPPP3, TTC39C, UNC93A, ZHX3, ZNF221, ZNF595

Column: pone.0163561.s003.xlsx-Sheet1-Gene_Symbol
Caption: 1/3 fold (S2 Dataset) and 117 genes were upregulated by more than 3 fold (**S3 Dataset**)  117 genes significantly upregulated in MMD-iPSCs.(XLSX)  Click here for additional data file
Genes (68): ADAMTS18, AFF4, ANGPTL3, AREL1, BUB1, C1orf105, CALML6, CCDC17, CENPF, CENPI, CENPK, CENPV, COL7A1, CT83, EPHA1, F5, FANCD2, FCN2, FOXD3, GALR2, GK, GZMK, HSH2D, KCNN3, KDM4D, KIF23, KIFC1, LDHAL6B, LRRC19, MAD2L1, MAPK10, MESP1, MRPL39, MTMR7, MYB, MYO1H, NDRG2, NEIL3, NRSN1, OIP5, OIT3, OLFM1, OR1D5, PCLAF, PLEKHB1, PLEKHG4B, PLK4, PPL, PTTG1, RARRES1, RNF39, ROPN1, S100A7A, SKA1, SLC26A9, SLC30A2, SLC35E2B, SLC9C2, SMIM21, SPIN2A, SSX3, TIPRL, TMEM97, TMPO, TNK2, TRARG1, UBTF, WNT4
